Paper: PMC8075229 (part 1 of 2)
Gene lists read by software from the paper's tables and supplementary files (Rummagene). Names were converted to human gene symbols, whatever the organism studied; row order is not kept.

Column: pone.0249374.s019.xlsx-S16-S16_Table_List_of_prognosis_genes_n_86
Caption: (**S16 Table**)  List of prognosis genes (n = 86).(XLSX)  Click here for additional data file
Genes (73): ACKR1, ACP5, AIF1, APOBEC3G, APOE, ARHGAP9, CCL5, CCR7, CD2, CD247, CD27, CD37, CD3D, CD3E, CD3G, CD48, CD5, CD6, CD79A, CD79B, CD8A, CLEC10A, CST7, CX3CL1, CXCL9, CXCR3, CXCR6, CYBB, CYTIP, ETV7, EVI2B, FCGR3A, FERMT3, GPR171, GZMK, GZMM, HAVCR2, HLA-DPB1, HLA-DQA1, IGSF6, IL10RA, JAK3, JCHAIN, KLRB1, LAPTM5, LCK, LILRB4, LSP1, LST1, MAP4K1, MS4A6A, NCOR2, PLA2G2D, PLA2G7, PTGDS, PTPN7, RASAL3, SELL, SELPLG, SFRP4, SH2D1A, SIT1, SLA, SLA2, SLAMF6, SPOCK2, TBC1D10C, TIGIT, TIPE2, TREM2, TYROBP, WAS, ZAP70

Column: pone.0249374.s023.txt--Unnamed_0; pone.0249374.s010.xlsx-S7-S7_Table_The_signature_genes_N_82_that_are_most_relevant_to_classification
Caption: (TXT)  Click here for additional data file
Genes (59): AMPD1, ATP2A3, B3GAT1, BIN2, BTLA, C16orf54, CARMIL2, CCR7, CD2, CD27, CD3D, CD3E, CD3G, CD48, CD5, CD6, CD79A, CXCR3, CXCR6, FAIM2, GPR171, GRAP2, GZMM, IKZF3, IL16, IRF4, JAKMIP1, JCHAIN, KCNK5, LCK, LY9, NCF1, NCOR2, NLRC3, P2RY10, P2RY8, PCDHAC2, PLA1A, POU2AF1, PPP1R16B, PRKCB, PTPN7, PYHIN1, RASAL3, SCML4, SELPLG, SIT1, SLA2, SLAMF1, SLAMF6, SNX20, SP140, SPOCK2, TBC1D10C, TESPA1, TIGIT, TNFSF8, UBASH3A, ZNF831

Column: pone.0249374.s014.xlsx-S11-S11_Table_List_of_DEGs_n_352; pone.0249374.s018.xlsx-S15_Table-S15_Table_survival_analysis_P_value_of_DEGs
Caption: **S11 Table**  List of DEGs (n = 352).(XLSX)  Click here for additional data file
Genes (230): ABI3, ACKR1, ACP5, ADA2, ADAMDEC1, AIF1, AIM2, ALOX5AP, AOAH, APBB1IP, APOBEC3G, APOC1, APOE, APOL3, ARHGAP30, ARHGAP9, ARHGDIB, BATF, BATF2, BTN3A1, BTN3A3, C1QA, C1QB, C1QC, C1S, C3, C3AR1, CALHM6, CCL18, CCL19, CCL21, CCL4, CCL5, CCR5, CCR7, CD14, CD163, CD2, CD247, CD27, CD274, CD37, CD3D, CD3E, CD3G, CD4, CD40, CD48, CD5, CD52, CD53, CD6, CD7, CD74, CD79A, CD79B, CD86, CD8A, CD8B, CD96, CIITA, CLEC10A, CLEC2B, CLEC7A, CLIC2, CORO1A, CSF1R, CST7, CTLA4, CTSS, CTSW, CX3CL1, CXCL10, CXCL11, CXCL13, CXCL9, CXCR3, CXCR4, CXCR6, CYBB, CYTIP, DOK2, EPSTI1, ETV7, EVI2A, EVI2B, FCER1G, FCGR3A, FERMT3, FGL2, FOLR2, FPR3, FYB1, GBP1, GBP2, GBP4, GBP5, GIMAP4, GIMAP6, GIMAP7, GMFG, GNLY, GPR171, GPR183, GPSM3, GZMA, GZMB, GZMH, GZMK, GZMM, HAVCR2, HCST, HLA-B, HLA-C, HLA-DMA, HLA-DMB, HLA-DOA, HLA-DPA1, HLA-DPB1, HLA-DQA1, HLA-DQA2, HLA-DQB1, HLA-DQB2, HLA-DRA, HLA-DRB1, HLA-DRB5, HLA-E, HLA-F, IDO1, IFI44, IFI44L, IFIT3, IGLL5, IGSF6, IL10RA, IL2RB, IL2RG, IL32, IL4I1, IRF1, IRF8, ITGAL, ITGB2, ITM2A, JAK3, JCHAIN, KLHDC7B, KLRB1, LAG3, LAPTM5, LCK, LCP1, LCP2, LGALS2, LILRB4, LOC102724971, LSP1, LST1, LTB, LY86, LY96, LYZ, MAP4K1, MGP, MNDA, MPEG1, MS4A6A, MX1, MZB1, NCKAP1L, NCOR2, NKG7, NTS, OAS2, OR2I1, PDCD1, PIM2, PLA2G2D, PLA2G7, PLAAT4, PLEK, PRF1, PSMB10, PSMB9, PTGDS, PTPN7, PTPRC, RASAL3, RGS1, RNASE6, RTP4, SAA1, SAMD9L, SASH3, SECTM1, SELL, SELPLG, SEPTIN1, SERPING1, SFRP4, SH2D1A, SIRPG, SIT1, SLA, SLA2, SLAMF6, SLAMF7, SLAMF8, SPI1, SPOCK2, SRGN, STAT1, TAP1, TBC1D10C, TIGIT, TIPE2, TMEM176B, TNFRSF17, TNFRSF1B, TNFSF13B, TREM2, TRIM22, TYMP, TYROBP, UBD, VAMP5, WARS1, WAS, ZAP70, ZNF683

Column: pone.0249374.s022.csv--name; pone.0249374.s022.csv--shared_name
Caption: (CSV)  Click here for additional data file
Genes (1247): A1BG, A2M, AAK1, ABCA1, ABI1, ABI2, ABL1, ACKR1, ACKR3, ACP5, ACTA1, ACTB, ACTG1, ACTN1, ACTN2, ACTN4, ACTR10, ACTR1A, ACTR1B, ACTR2, ACTR3, ADAM10, ADAM8, ADCY1, ADCY2, ADCY3, ADCY4, ADCY5, ADCY6, ADCY7, ADCY8, ADCY9, ADGRG3, ADORA1, ADORA3, ADRA2A, ADRA2B, ADRA2C, ADRB2, AFDN, AFP, AGFG1, AGPAT2, AGRN, AGT, AGTR1, AGTR2, AHSG, AIF1, AKR1C3, AKT1, AKT2, AKT3, ALB, ALCAM, ALDH3B1, ALDOA, ALK, AMBN, AMBP, AMELX, AMPH, AMTN, ANO6, ANO8, ANXA1, AP1B1, AP1G1, AP1M1, AP1M2, AP1S1, AP1S2, AP1S3, AP2A1, AP2A2, AP2B1, AP2M1, AP2S1, APLN, APLNR, APLP2, APOA1, APOA2, APOA4, APOA5, APOB, APOBEC3G, APOC1, APOC2, APOC3, APOE, APOL1, APOOL, APP, ARF1, ARHGAP35, ARHGAP9, ARHGEF7, ARPC1A, ARPC1B, ARPC2, ARPC3, ARPC4, ARPC5, ARRB1, ARRB2, ATP11A, ATP6AP2, ATP6V0C, ATP6V1D, ATP8A1, ATP8B4, AURKB, AVP, AVPR2, B2M, BAIAP2, BCAR1, BCL2, BCL6, BCR, BDKRB1, BDKRB2, BIN1, BLK, BLNK, BLVRB, BMP15, BMP4, BMX, BPIFB2, BRK1, BST1, BTK, C1QA, C3, C3AR1, C4A, C5, C5AR1, CALR, CALU, CANX, CAPN2, CAPZA1, CAPZA2, CAPZA3, CAPZB, CASR, CBL, CBLB, CCL1, CCL11, CCL13, CCL16, CCL19, CCL20, CCL21, CCL25, CCL27, CCL28, CCL4, CCL4L1, CCL5, CCN1, CCR1, CCR10, CCR2, CCR3, CCR4, CCR5, CCR7, CCR8, CCR9, CD177, CD19, CD1A, CD1B, CD1C, CD1D, CD2, CD209, CD22, CD244, CD247, CD27, CD274, CD28, CD300A, CD300E, CD300LB, CD33, CD34, CD36, CD3D, CD3E, CD3G, CD4, CD40, CD40LG, CD44, CD47, CD48, CD5, CD53, CD58, CD59, CD6, CD69, CD7, CD70, CD72, CD74, CD79A, CD79B, CD80, CD86, CD8A, CD8B, CD93, CDA, CDC42, CDC50A, CDH2, CEACAM1, CEACAM3, CEACAM8, CENPE, CETP, CFB, CFD, CFTR, CHGB, CHRDL1, CHRM2, CHRM4, CHRNB4, CIITA, CISH, CKAP4, CLEC10A, CLEC12A, CLEC2A, CLEC2D, CLEC4C, CLEC4D, CLEC5A, CLTA, CLTB, CLTC, CLTCL1, CLU, CMTM6, CNR1, CNR2, COPB1, CORT, CP, CRIPTO, CRK, CRKL, CSF1, CSF1R, CSF2, CSF2RA, CSF2RB, CSK, CST3, CTLA4, CTSA, CTSB, CTSC, CTSD, CTSE, CTSF, CTSH, CTSK, CTSL, CTSO, CTSS, CTSV, CTTN, CX3CL1, CX3CR1, CXCL1, CXCL10, CXCL11, CXCL12, CXCL13, CXCL16, CXCL2, CXCL3, CXCL5, CXCL6, CXCL8, CXCL9, CXCR1, CXCR2, CXCR3, CXCR4, CXCR5, CXCR6, CYBA, CYBB, CYFIP1, CYFIP2, CYRIB, CYSTM1, DAB2, DAB2IP, DAPP1, DBNL, DCTN1, DCTN2, DCTN3, DCTN4, DCTN5, DCTN6, DECR1, DEF6, DEGS1, DEK, DGAT1, DMP1, DNAJC3, DNAJC5, DNAJC6, DNM1, DNM2, DNM3, DOCK1, DOK1, DOK2, DRD2, DRD3, DRD4, DUSP3, DVL2, DYNC1H1, DYNC1I1, DYNC1I2, DYNC1LI1, DYNC1LI2, DYNLL1, DYNLL2, EFNA1, EFNA5, EFNB1, EGF, EGFR, ELMO1, ELMO2, ENAM, ENPP1, ENPP3, EPHA1, EPHA2, EPHA3, EPHA4, EPHA5, EPHA6, EPHA7, EPHB1, EPHB2, EPN1, EPN2, EPOR, EPS15, EPS15L1, ESAM, ETS1, ETV6, ETV7, EVA1A, EVI2A, EVI2B, F13A1, F5, F8, FAM20A, FAM20C, FBLIM1, FBN1, FCAMR, FCAR, FCER1G, FCGR1A, FCGR2A, FCGR2B, FCGR3A, FCGR3B, FCHO1, FCHO2, FERMT3, FES, FGA, FGB, FGF2, FGF23, FGG, FGR, FLAD1, FN1, FNBP1, FNBP1L, FPR1, FPR2, FPR3, FRMPD3, FSTL1, FSTL3, FUCA2, FYB1, FYN, FZD4, GAA, GAB2, GABBR1, GABBR2, GAK, GAL, GALR1, GALR2, GALR3, GAPVD1, GAS6, GBP1, GBP2, GBP3, GBP4, GBP5, GBP6, GBP7, GFAP, GIT2, GNAI1, GNAI2, GNAI3, GNAO1, GNAT3, GNAZ, GNB1, GNB2, GNB3, GNB4, GNB5, GNG10, GNG11, GNG12, GNG13, GNG2, GNG3, GNG4, GNG5, GNG7, GNG8, GNGT1, GNGT2, GOLM1, GPC1, GPC2, GPC3, GPC4, GPC5, GPC6, GPER1, GPIHBP1, GPR17, GPR18, GPR183, GPR31, GPR37, GPR37L1, GPR55, GPR84, GPSM1, GPSM2, GPSM3, GRAP2, GRB2, GRB7, GRM2, GRM3, GRM4, GRM6, GRM7, GRM8, GTPBP2, GZMA, GZMK, GZMM, HAVCR2, HCAR1, HCAR2, HCAR3, HCK, HCST, HEBP1, HGF, HGS, HGSNAT, HIP1, HIP1R, HLA-A, HLA-B, HLA-C, HLA-DMA, HLA-DMB, HLA-DOA, HLA-DOB, HLA-DPA1, HLA-DPB1, HLA-DQA1, HLA-DQA2, HLA-DQB1, HLA-DQB2, HLA-DRA, HLA-DRB1, HLA-DRB5, HLA-E, HLA-F, HLA-G, HMOX2, HP, HPGDS, HRAS, HRC, HRG, HRH3, HRH4, HSP90B1, HSPA8, HSPG2, HTR1A, HTR1B, HTR1D, HTR1E, HTR1F, HTR5A, HVCN1, IBTK, ICAM1, IFI30, IFNAR1, IGF1, IGF2, IGF2R, IGFBP1, IGFBP3, IGFBP4, IGFBP5, IGFBP7, IGLL5, IGSF6, IKZF3, IL10, IL10RA, IL10RB, IL12A, IL12B, IL12RB1, IL12RB2, IL15, IL15RA, IL2, IL20, IL20RA, IL20RB, IL21, IL21R, IL22, IL22RA1, IL2RA, IL2RB, IL2RG, IL3, IL37, IL3RA, IL4, IL4R, IL5, IL5RA, IL6, IL6R, IL7, IL7R, IL9, IL9R, INPP5D, INPPL1, INSL5, IRF1, IRF2, IRF3, IRF4, IRF5, IRF6, IRF7, IRF8, IRF9, IRS1, IRS2, ISLR, ITGA2B, ITGAL, ITGAM, ITGAV, ITGAX, ITGB2, ITGB3, ITGB5, ITIH2, ITK, ITPR1, ITPR2, ITPR3, ITSN1, ITSN2, JAK1, JAK2, JAK3, JCHAIN, JUN, KCNAB2, KIAA0319, KIF11, KIF15, KIF18A, KIF20A, KIF22, KIF23, KIF26A, KIF2A, KIF2B, KIF2C, KIF3A, KIF3B, KIF3C, KIF4A, KIF4B, KIF5A, KIF5B, KIFAP3, KIT, KLC1, KLC2, KLC3, KLC4, KLRB1, KLRC2, KLRD1, KLRK1, KNG1, KRAS, KSR1, KTN1, LAG3, LAIR1, LAMB1, LAMB2, LAMC1, LAMTOR1, LAMTOR2, LAMTOR3, LAPTM5, LAT, LCAT, LCK, LCP2, LDLR, LDLRAP1, LEFTY2, LGALS1, LGALS9, LGMN, LILRB2, LILRB4, LIPC, LPA, LPAR1, LPAR2, LPAR3, LPAR5, LPCAT1, LPCAT2, LPL, LRP1, LRP10, LRP12, LRP2, LRP8, LRPPRC, LSP1, LTBP1, LYN, M6PR, MADCAM1, MAGED2, MAP2K1, MAP2K2, MAP2K3, MAP2K6, MAP3K1, MAP3K11, MAP3K5, MAP3K7, MAP4K1, MAPK1, MAPK11, MAPK14, MAPK3, MAPK8, MAPK8IP3, MAPK9, MAPKAPK2, MAPT, MATN3, MBTPS1, MCEMP1, MCHR1, MCHR2, MELTF, MEN1, MEPE, METTL9, MFGE8, MGAM, MGAT4A, MIA3, MID1, MLEC, MMP25, MMP9, MMRN1, MOSPD2, MS4A3, MS4A4E, MS4A6A, MSLN, MSR1, MT2A, MTG1, MTNR1A, MTNR1B, MTOR, MUC1, MUC12, MUC13, MUC15, MUC16, MUC17, MUC20, MUC21, MUC3A, MUC4, MUC5AC, MUC5B, MUC6, MUC7, MUCL1, MXRA8, MYH2, MYH9, MYO1C, MYO5A, MYO9B, NBEAL2, NCAM1, NCF1, NCF2, NCF4, NCK1, NCK2, NCKAP1, NCKAP1L, NCKIPSD, NCR1, NCR2, NCR3, NECAP1, NECAP2, NECTIN2, NECTIN3, NF1, NFKB1, NFKBIA, NGEF, NGF, NGFR, NHLRC2, NMI, NMS, NMU, NMUR1, NMUR2, NOTUM, NOX4, NOXA1, NOXO1, NPB, NPBWR1, NPBWR2, NPW, NPY, NPY1R, NPY2R, NPY4R, NPY5R, NR1D1, NRAS, NTRK1, NUCB1, OAS1, OAS2, OAS3, OASL, OCRL, OLA1, OLR1, OPRD1, OPRK1, OPRL1, OPRM1, ORM1, ORM2, ORMDL3, OSBPL1A, OXER1, OXGR1, P2RX1, P2RY12, P2RY13, P2RY14, P2RY4, P4HB, PACSIN1, PACSIN2, PACSIN3, PAFAH1B1, PAG1, PAK1, PAK2, PAK3, PCP2, PCSK9, PCYOX1L, PDCD1, PDCD1LG2, PDGFB, PDGFRB, PDIA6, PDPK1, PDYN, PECAM1, PENK, PF4, PGRMC1, PICALM, PIGR, PIK3AP1, PIK3C2A, PIK3CA, PIK3CB, PIK3CD, PIK3R1, PIK3R2, PIK3R3, PLA2G1B, PLA2G2D, PLA2G3, PLA2G7, PLAU, PLAUR, PLCG1, PLCG2, PLD1, PLG, PLTP, PLXNA1, PMCH, PML, PNOC, PNPLA2, POMC, PON1, PPBP, PPP2CA, PPP2CB, PPP2R1A, PPP2R1B, PPP2R5A, PPP2R5B, PPP2R5C, PPP2R5D, PPP2R5E, PPY, PRKACB, PRKACG, PRKAR1A, PRKAR1B, PRKAR2A, PRKAR2B, PRKCB, PRKCD, PRKCE, PRKCQ, PRKCSH, PRKCZ, PROC, PROS1, PRSS23, PSAP, PTAFR, PTEN, PTGDR2, PTGDS, PTGER3, PTGES, PTGES2, PTGES3, PTGIS, PTGS1, PTGS2, PTK2, PTK2B, PTPN11, PTPN13, PTPN2, PTPN21, PTPN22, PTPN6, PTPN7, PTPRB, PTPRC, PTPRJ, PVR, PXN, PYY, QSOX1, RAB14, RAB35, RAB37, RAB44, RAB5A, RAB5B, RAB5C, RAB7A, RAC1, RAC2, RAC3, RACGAP1, RAP1A, RAP2B, RAP2C, RAPGEF1, RASA1, RASA2, RASA3, RASA4, RASAL1, RASAL2, RASAL3, RBP1, RCN1, RELA, REPS1, REPS2, RGS1, RHOA, RHOB, RHOBTB1, RHOBTB2, RHOC, RHOD, RHOF, RHOG, RHOH, RHOJ, RHOQ, RHOT1, RHOT2, RHOU, RHOV, RILP, RLN3, RPS27A, RPS6KB1, RRAS, RXFP3, RXFP4, S1PR1, S1PR2, S1PR3, S1PR4, S1PR5, SAA1, SAR1B, SCAMP1, SCARB2, SCCPDH, SCG2, SCG3, SDC1, SDC2, SDC3, SDC4, SEC13, SEC23A, SEC24A, SEC24B, SEC24C, SEC24D, SEC31A, SELE, SELL, SELP, SELPLG, SEMA6D, SERPINA1, SERPINA10, SERPINB6, SERPINC1, SERPIND1, SERPINE1, SERPINF2, SERPING1, SFRP4, SGIP1, SGMS1, SH2B2, SH2B3, SH2D1A, SH2D1B, SH3BP2, SH3BP5, SH3GL1, SH3GL2, SH3GL3, SH3KBP1, SHC1, SHISA5, SIGLEC14, SIGLEC15, SIRPA, SIRPB1, SIRPG, SLA, SLA2, SLAMF1, SLAMF6, SLC11A1, SLC15A4, SLC18A3, SLC27A2, SLC2A3, SLC2A5, SLC2A8, SLC44A2, SLCO4C1, SLMAP, SMAD3, SMPD1, SNAP23, SNAP25, SNAP91, SNCA, SNX18, SNX9, SOCS1, SOCS2, SOCS3, SOCS5, SORL1, SOS1, SOS2, SP100, SPARC, SPARCL1, SPI1, SPP1, SPP2, SPRED1, SPRED2, SPRED3, SPTBN2, SRC, SRGN, SST, SSTR1, SSTR2, SSTR3, SSTR4, SSTR5, STAM, STAM2, STAT1, STAT2, STAT3, STAT4, STAT5A, STAT5B, STAT6, STBD1, STC2, STK10, STOM, STON1, STON2, SUCNR1, SVIP, SYK, SYNGAP1, SYNJ1, SYNJ2, SYT1, SYT11, SYT2, SYT8, SYT9, TACR1, TARM1, TAS1R1, TAS1R2, TAS1R3, TAS2R1, TAS2R10, TAS2R13, TAS2R14, TAS2R16, TAS2R19, TAS2R20, TAS2R3, TAS2R30, TAS2R31, TAS2R38, TAS2R39, TAS2R4, TAS2R40, TAS2R41, TAS2R42, TAS2R43, TAS2R46, TAS2R5, TAS2R50, TAS2R60, TAS2R7, TAS2R8, TAS2R9, TBC1D10C, TBX21, TBXAS1, TEX264, TF, TFAP2A, TFRC, TGFB1, TGFB2, TGFB3, TGOLN2, THBS1, TIGIT, TIMP1, TMBIM1, TMC6, TMEM132A, TMEM63A, TMSB4X, TNC, TNF, TNFRSF1B, TNFSF11, TOM1, TOR4A, TRAT1, TREM1, TREM2, TRIM10, TRIM14, TRIM17, TRIM2, TRIM21, TRIM22, TRIM25, TRIM26, TRIM29, TRIM3, TRIM31, TRIM35, TRIM38, TRIM45, TRIM46, TRIM48, TRIM5, TRIM6, TRIM62, TRIM68, TRIM8, TRIP10, TRPM2, TRPV6, TSPAN14, TYK2, TYROBP, UBA52, UBB, UBC, UBE2D2, UBQLN2, UBR4, UGCG, UTP3, VAMP2, VAMP3, VAMP4, VAMP7, VAMP8, VASP, VAV1, VAV2, VAV3, VCAM1, VCAN, VCL, VEGFA, VEGFB, VEGFC, VEGFD, VGF, VLDLR, VTI1B, VWA1, VWF, WAS, WASF1, WASF2, WASF3, WASL, WFS1, WHAMM, WIPF1, WIPF2, WIPF3, WNT1, WNT5A, WNT7A, YES1, ZAP70

Column: pone.0249374.s008.xlsx-S5_Table-AOC1
Caption: (**S5 Table**)  1419 differentially expressed genes.(XLSX)  Click here for additional data file
Genes (844): ABCA4, ABCA8, ABCA9, ABCB1, ABCD2, ABI3, ABI3BP, ACADL, ACAN, ACAP1, ACKR4, ACOD1, ACP5, ACSL5, ACSL6, ACTC1, ADA2, ADAM28, ADAMDEC1, ADAMTS12, ADAMTS15, ADAMTS3, ADGB, ADGRG5, ADRA1B, ADRA2A, AGBL4, AGR3, AIF1, AIM2, AIPL1, AKAP12, AKAP19, AKAP5, AKAP7, AMIGO2, AMPD1, ANGPTL4, ANKRD55, ANO5, AOAH, APBB1IP, APCDD1L, APELA, APLN, APOBEC3D, APOBEC3G, APOBEC3H, APOC1, APOC2, APOD, APOE, APOL1, APOL3, APOL4, APOL6, AREG, ARFGEF3, ARHGAP15, ARHGAP42, ARHGAP9, ARHGEF6, ARMC3, ARRDC5, ART3, ASS1, ATP13A4, ATP2A3, ATP2C2, ATP7B, B2M, B3GALT2, B3GAT1, BANK1, BATF, BATF2, BCL2L14, BCL2L15, BEND4, BFSP2, BIN2, BLK, BMPR1B, BTLA, BTN3A1, BTN3A2, BTN3A3, C11orf21, C11orf87, C16orf54, C16orf89, C19orf38, C1QA, C1QB, C1QC, C2, C4orf50, C5orf58, C6orf15, C9orf152, CA8, CALB2, CALHM6, CAPN5, CAPN9, CARD18, CARMIL2, CASP5, CCDC141, CCDC152, CCDC180, CCDC33, CCDC42, CCDC85A, CCL19, CCL20, CCL25, CCL3, CCL4, CCL4L1, CCL5, CCL8, CCR2, CCR4, CCR5, CCR7, CCR9, CD160, CD163, CD19, CD2, CD200R1, CD226, CD244, CD247, CD27, CD274, CD28, CD37, CD38, CD3D, CD3E, CD3G, CD4, CD40LG, CD48, CD5, CD52, CD53, CD6, CD69, CD7, CD70, CD72, CD74, CD79A, CD79B, CD84, CD8A, CD8B, CD96, CDH12, CDH13, CDH2, CEACAM21, CEACAM7, CEBPE, CERCAM, CFAP100, CFAP276, CFAP300, CFAP65, CHGA, CHST4, CHST6, CIITA, CIMIP6, CLEC10A, CLEC12A, CLEC4C, CLEC9A, CLIC2, CLNK, CLSTN2, CMKLR1, CMPK2, CNDP1, CNR2, CNTN1, CNTN3, COL11A1, COL12A1, COL1A1, COL1A2, COL5A1, COL9A1, CORO1A, CR1L, CREG2, CRISP3, CRTAM, CRYM, CSAG2, CSAG3, CSF2RA, CSMD3, CST7, CTLA4, CTSS, CTSW, CTTNBP2, CX3CL1, CXCL10, CXCL11, CXCL13, CXCL17, CXCL3, CXCL5, CXCL9, CXCR3, CXCR6, CXorf65, CYBB, CYSLTR1, CYTIP, DACH1, DBH, DCAF12L1, DDAH1, DDO, DEPTOR, DKK3, DLX3, DNAH5, DNAJB13, DOC2B, DOCK10, DOCK2, DOCK8, DOK2, DRC5, DRD2, DSCAM, DTHD1, DYNC1I1, EBF2, EFHC2, EFNB3, ELMOD1, ENPP5, ENPP6, ENPP7, EOMES, EPDR1, EPSTI1, ERAP2, ERFE, ESR1, ETV4, ETV7, EVA1A, EVI2A, EVI2B, EXOC3L4, EYA1, FAIM2, FAM163B, FAM221B, FAM3B, FAM3D, FAM78A, FAM81B, FASLG, FATE1, FCER1G, FCGR1A, FCGR3A, FCRL1, FCRL2, FCRL3, FCRL4, FCRL5, FCRL6, FER1L6, FERMT2, FERMT3, FFAR4, FGD2, FGF5, FGL2, FKBP10, FLT3, FLT3LG, FN1, FNDC1, FOXA2, FRAS1, FREM2, FSCN1, FST, FSTL3, FUT7, GABRP, GALNT13, GAS2, GATM, GBP1, GBP2, GBP4, GBP5, GBX2, GFI1, GGT6, GIMAP1, GIMAP2, GIMAP4, GIMAP5, GIMAP6, GIMAP7, GJB1, GLDC, GLRB, GNGT2, GNLY, GOLGA7B, GPA33, GPR15, GPR171, GPR174, GPR18, GPR25, GPR31, GPR55, GPR65, GPRIN3, GRAP2, GRIK2, GSDMB, GUCA1A, GULP1, GZMA, GZMB, GZMH, GZMK, GZMM, HAMP, HAVCR2, HBQ1, HCLS1, HCST, HEATR9, HERC6, HHIP, HK3, HLA-DMA, HLA-DMB, HLA-DOA, HLA-DOB, HLA-DPA1, HLA-DPB1, HLA-DQA1, HLA-DQA2, HLA-DQB1, HLA-DQB2, HLA-DRA, HLA-DRB1, HLA-DRB5, HLA-F, HMGA2, HNF1A, HNF4G, HPSE2, HSF5, HSH2D, HSPA12A, HTR2B, HTRA4, ICAM3, ICOS, IDO1, IFI44, IFI44L, IFIT3, IFITM10, IFNG, IFNL1, IGFALS, IGFBP6, IGFN1, IGLL5, IGSF10, IGSF6, IKZF1, IKZF3, IL10RA, IL12A, IL12B, IL12RB1, IL15, IL16, IL17REL, IL18BP, IL18RAP, IL1A, IL21, IL21R, IL26, IL27, IL2RA, IL2RB, IL2RG, IL32, IL7, IL9R, INHBA, IQCN, IQGAP2, IRAG2, IRF1, IRF4, IRF8, ISG15, ITGA5, ITGAD, ITGAL, ITGB2, ITGB3, ITGB7, ITK, ITM2A, IYD, JAKMIP1, JAML, JCHAIN, KANK4, KCNA3, KCNJ10, KCNK5, KIAA1549, KIAA1549L, KIF6, KIR2DL1, KIR2DL3, KIR2DL4, KIR2DS4, KIR3DL1, KIR3DL2, KIR3DL3, KIRREL1, KLHDC7B, KLHL14, KLHL4, KLK4, KLRB1, KLRC1, KLRC2, KLRC3, KLRC4, KLRC4-KLRK1, KLRD1, KLRF2, KLRK1, KRT23, KRT86, KRTAP2-3, LAG3, LAIR1, LAIR2, LAMA1, LAMP3, LAX1, LCK, LCN1, LCP1, LCP2, LDLRAD4, LGALS2, LGALS9, LGALS9C, LIF, LILRA4, LILRB4, LIPG, LOXL2, LRP4, LRRC2, LRRN3, LRRTM1, LSP1, LTA, LTB, LTK, LY86, LY9, LYZ, MAP3K19, MAP4K1, MASP1, MCF2L, MCOLN2, MECOM, METTL24, MFAP5, MGAT3, MLPH, MMP1, MMP16, MMP25, MMP8, MMP9, MNDA, MPEG1, MRAP2, MS4A1, MS4A6A, MS4A8, MSRB3, MT2A, MUC4, MUCL1, MX1, MYCN, MYH7, MYO1G, MYO7A, MZB1, N4BP2L1, NBEA, NCF1, NCF4, NCKAP1L, NCMAP, NCOR2, NCR1, NCR3, NCR3LG1, NDNF, NDST3, NFAM1, NGF, NKAIN3, NKG7, NLRC3, NLRC5, NLRP10, NME5, NMNAT2, NMUR2, NPBWR1, NPY, NR0B1, NR3C2, NT5E, NTM, NUGGC, OAS2, OBP2A, ODAD4, OR2I1, OR51E2, OR52N4, OTOF, P2RX5, P2RX7, P2RY10, P2RY12, P2RY13, P2RY8, PACRG, PAQR5, PARM1, PARP15, PARVG, PCDHAC1, PCDHAC2, PCYT1B, PDCD1, PDCD1LG2, PDE3A, PEG10, PGCKA1, PIK3CG, PITX3, PKD2L1, PLA1A, PLA2G2D, PLAAT4, PLAC8, PLCB4, PLCL2, PLD4, PLEK, PLEKHB1, PLEKHG7, PLPP4, PLPPR5, PNMA2, PNMA3, POSTN, POU2AF1, POU2AF3, PPEF1, PPM1H, PPP1R16B, PPP1R36, PPP1R9A, PPP4R4, PREX2, PRF1, PRKAA2, PRKCB, PRKCQ, PROK1, PROM1, PRR33, PRSS12, PSMB10, PSMB8, PSMB9, PSTPIP1, PTCRA, PTPN22, PTPN7, PTPRC, PTPRD, PTPRN, PTPRT, PTX3, PYHIN1, RAB37, RAB3B, RASAL3, RASGRP1, RCSD1, RENBP, RGS1, RGS18, RGS20, RHEX, RHOH, RIMBP2, RNASE6, RNF186, RPE65, RSAD2, RTP4, RTP5, RUFY4, RUNDC3A, SAMD3, SAMD9L, SAMHD1, SAMSN1, SASH3, SCGB2A1, SCIMP, SCML4, SCUBE1, SECTM1, SELL, SELPLG, SEMA3D, SEPTIN1, SEPTIN3, SERPINA10, SERPINA4, SERPINE2, SERPING1, SERTAD4, SERTM1, SFMBT2, SFTPA2, SGCE, SH2D1A, SH2D1B, SH2D5, SHISA2, SHISA6, SIDT1, SIGLEC1, SIGLEC10, SIGLEC11, SIGLEC6, SIGLEC8, SIRPG, SIT1, SKAP1, SLA, SLA2, SLAMF1, SLAMF6, SLAMF7, SLAMF8, SLAMF9, SLC15A2, SLC16A6, SLC1A7, SLC23A1, SLC24A2, SLC27A6, SLC29A4, SLC2A10, SLC35F3, SLC38A4, SLC40A1, SLC4A3, SLC5A1, SLC60A1, SLC6A2, SLC6A20, SLC9A2, SLC9A4, SLCO4C1, SLFN12L, SLFN13, SLFN14, SLIT2, SLN, SMIM43, SMIM5, SMTNL1, SNCAIP, SNX20, SOBP, SORCS3, SOX5, SP140, SPIB, SPINK1, SPMAP2L, SPMIP5, SPN, SPNS3, SPOCK1, SPOCK2, SPON1, SRGN, SSTR3, ST6GAL1, STAB2, STAP1, STAT1, STC2, STMND1, STRA6, SUGCT, SULT1C4, SVIP, SVOPL, SYNDIG1, SYT16, SYT6, TAAR1, TAGAP, TAP1, TBC1D10C, TBX21, TCL1A, TDRP, TESPA1, TFCP2L1, TFEC, TGFBI, TGM4, THBS1, THEMIS, TIFAB, TIGIT, TIMD4, TIPE2, TLR10, TLR3, TLR7, TLR8, TM4SF19, TM4SF4, TMC8, TMEFF2, TMEM156, TMEM158, TMEM178A, TMEM213, TMEM229B, TMEM238L, TMEM272, TMEM47, TMEM59L, TMEM71, TMEM8B, TMIGD2, TMT1A, TNFRSF13B, TNFRSF17, TNFRSF1B, TNFRSF9, TNFSF13B, TNFSF14, TNFSF8, TNIP3, TOGARAM2, TOX, TOX3, TRAF3IP3, TRARG1, TRAT1, TREM1, TREM2, TRIM22, TSPAN11, TSPAN12, TSPAN32, TSPOAP1, TTC16, TTC24, TTLL2, TYROBP, UBA7, UBASH3A, UBD, UBE2L6, UBL4B, UCHL1, UNC5D, UTS2, VNN2, VWA2, VWA3A, WARS1, WAS, XAF1, XCL1, XCL2, XCR1, ZAP70, ZBBX, ZBP1, ZDHHC15, ZNF474, ZNF608, ZNF648, ZNF683, ZNF704, ZNF80, ZNF831
